Paper: PMC10032003
Gene lists read by software from the paper's tables and supplementary files (Rummagene). Names were converted to human gene symbols, whatever the organism studied; row order is not kept.

Column: 13578_2023_996_MOESM2_ESM.xlsx-Sites_quant-Unnamed_4; 13578_2023_996_MOESM2_ESM.xlsx-Normalized-Unnamed_4
Caption: 1: Fig. S1B [18], were used to perform SILAC. Differentially crotonylated proteins (Additional file **2**)  Additional file 2: Data S1. Crotonylome data
Genes (1075): CAND1, TES, SSR2, H2BC21, EPS15L1, SRP54, EIF4B, RPL27, DHCR24, XRN2, AK2, ECI2, CCT8, POR, NPEPPS, LRRFIP2, GOLPH3L, CLTC, ATP5PD, SRRT, RPS19, CAPRIN1, CHMP2B, SAFB, UTP3, SFPQ, DAP3, OTUB1, SNRPN, AIMP1, DNAJA2, KIF5B, NUP210, M6PR, TUBA1B, EIF2S3B, EFTUD2, PEBP1, HUWE1, ACTBL2, S100P, MYBBP1A, DPYSL2, BCAP31, EIF3B, KPNB1, ASNS, CKAP4, MTHFD1, ATP5PB, GNPDA1, MATR3, EHD2, ATP1A1, TPD52, TRIM28, GRPEL1, EIF3C, FLOT2, SLK, SPTBN1, EIF3L, SCOC, GTPBP6, WNT9A, SUPT16H, SEC61G, REEP5, RPL12, GOLIM4, LBR, MSN, NAA10, VARS1, SDHA, OLA1, DYNC1H1, RBM39, RPS10, LUC7L, RUVBL2, COPA, SNRPB2, H2AC12, PPP2R1A, ATOX1, UNC45A, S100A10, TMED4, NAPA, H2BC12L, ADAR, HNRNPA1, ALDH2, ACADVL, PCYT2, RPL10, RPL6, RPS17, AFG3L2, SUMO2, USP14, YWHAB, MORC4, DDX1, RPL13A, CTSZ, TMX3, TUBB, RBBP4, ZAN, ACTG1, PSMD13, CD44, ECHS1, PGAM1, RPS3A, CORO1C, TOP1, CAPNS1, TRAP1, ACAD9, PSMD11, TMED9, SMC3, PSMD10, DNAH9, ITPA, ALDH1A1, PFDN4, ZNF567, THOC3, TOP2A, SMARCA5, CPNE1, GSTA1, FKBP1A, RPL7, RPL19, FAM50A, ABCC2, PRKCSH, HSPA8, HNRNPC, YWHAH, UBE2M, UBR4, GSS, DNM2, ERP29, PSMC2, RPS4X, RANBP1, HMGB3, LACTB, HDAC1, CACYBP, VAPA, ATP5PF, NIBAN2, PSMB3, CKS1B, NUP155, RALA, NAPG, PSMB2, DARS1, HNRNPH2, SMARCE1, TIMM44, SRSF7, BLVRB, VAMP3, MTPN, PSMD1, CEACAM6, LARP1, PFKM, IQGAP1, USP39, GSTM3, SND1, PPIH, CHP1, NUMA1, DENR, H4C1, LRPPRC, ADSL, CSTB, SLC7A11, RPS18, ATP6V1E2, PRKDC, CAV1, RCN1, ATP1B3, PCBD1, PRDX3, PA2G4, HSDL2, NOMO1, SF1, SEPTIN9, INPP5F, YWHAQ, CUTA, PSME2, FDPS, SDCBP, RPL31, SH3BGRL, ACLY, TFRC, PRPF8, LUC7L3, HEATR1, STMN1, SSRP1, ARHGEF38, GOLGA4, AKR1B1, RAB35, PSMG1, DCTN2, BTF3, RPL26, DNAJC12, GART, ARL8B, LOC102724594, UBQLN4, CUX1, ARPC3, UQCRC1, ASPH, ALCAM, HM13, EIF2B1, SNU13, PHB1, SH3GL1, RPL22, STMN2, SAE1, BLVRA, VAPB, ANXA11, IDH1, ACIN1, RACK1, HMGB1, NUDC, DLG5, WASHC2A, METAP2, COPG1, EIF5A, HSPA5, HNRNPAB, SREK1, ADH1C, RAB2A, POF1B, EIF4A3, SYNCRIP, NCBP1, TCP1, FKBP4, FIS1, ZNFX1, BAG3, SLC25A5, P4HB, LDHA, PPIF, TJP2, RPL29, IK, PTGES3, TAGLN2, CCT3, YBX1, FMO2, RNPEP, CCT5, TUBA4A, ACAT1, PTDSS1, SPTAN1, SLC25A13, SUMO1, RPL5, SRP72, IDH2, MDH2, EIF4G2, DECR1, ERO1B, RPS27A, PDIA4, HTATSF1, GMPS, HSPA9, RPL18A, VIL1, SF3B3, PWP1, RAC1, EHBP1, PMVK, FLNB, RPS9, ARCN1, HSP90AA1, AKR1C1, XPOT, ENAH, CAD, PRKAR2A, TCERG1, COPZ1, PSMB1, RBBP7, PHB2, RPS11, PTBP3, ANP32B, FARSA, VAMP8, ATP5F1C, UCHL5, PLOD3, RPN2, RPL27A, NMT1, CDC37, PPIA, SF3B1, ILF3, AIFM1, FAM114A1, HYOU1, BCLAF1, HNRNPH3, CORO1A, ATP1B1, SCP2, MDH1, SLC25A6, NARS1, RPS15A, EDF1, TXNRD1, EEF1G, HIGD2A, GPD2, MRPL17, LDHB, TPD52L1, EPRS1, CCT2, GOLM1, FH, STIP1, DIABLO, RPSA, DDX39B, APLP2, CHD4, MAP4, MCM7, PGD, ME1, TOMM70, PDCD5, EIF3G, RPL13, APEX1, FLNA, VPS35, GSR, HSPA1B, SERPINB1, NDUFAB1, CBX3, DDX21, NAMPT, AKR1C3, SF3B2, KYNU, HDGFL2, RAD23B, EBP, GRB2, UQCRB, LRRC59, HNRNPL, ARPC4, RPL9, SNX5, ARL11, NIPSNAP1, VCP, DSP, FBL, YWHAZ, NUCB1, ADAMTSL5, LTA4H, SCARB2, ATP6V1C1, CDC42, ARPC5L, PUS7, RTF1, AKR1B10, RAB11A, HNRNPDL, ARHGDIB, UBA52, NUCB2, SOD1, AHNAK, RNF213, PDHA1, RRM1, MYO1C, CLIP2, PSMA3, GCLC, TPD52L2, TPT1, PGK1, PAFAH1B1, GCLM, SYAP1, COPB1, PSMD12, EIF2S2, STOML2, SAR1B, HADHB, ORAI1, EIF5B, AKAP9, EEF1B2, RPA1, PAICS, RPN1, RAB21, TUFM, MYH9, S100A6, RTN3, PSMC3, RANGAP1, DDX3Y, ITPR3, SNX3, SULT1C3, SRP9, FERMT3, B4GALT6, IARS1, VCL, YWHAG, RALY, IGBP1, SPTLC1, LMNB2, B2M, HTATIP2, SURF6, PSMA6, COLGALT1, ARFGEF2, BZW2, SLC25A3, ACTN4, RAP1A, SEC61A2, MYH10, KARS1, MAPRE2, HNRNPUL1, MSL2, SNX2, GSPT1, LIMCH1, IMPDH2, PDAP1, RAP1B, MAGED2, PRPF40A, GLOD4, CTNND1, MVP, TMED10, CCT4, HMOX1, PSMC6, GNAI1, SNRPA, SRP14, UGCG, API5, NOLC1, HSPH1, CALU, VAT1, DDX3X, TPM1, RPS20, ZMPSTE24, BSG, LRPAP1, THRAP3, RAB13, CAVIN1, UGT1A8, FADD, EIF4H, PRDX6, PLEC, PPP2CA, RPL7A, EEF2, ILF2, HINT1, LIMA1, CAST, MYL1, UBA2, PFN1, SLC25A1, EWSR1, RPL35A, HNRNPA2B1, CTSC, DIAPH1, TLN1, PSME3, ADH5, NIP7, RAB1A, CFL1, RRBP1, PDIA3, PPP1CC, EIF2S1, TXNDC5, KPNA2, HDLBP, CNBP, HSPE1, KHSRP, SNX6, ATP2B1, EFHD1, ACOT7, ANXA4, RAB5A, RPRD1B, ABCC1, PPP1R12B, NOP58, EIF4G1, KHDRBS1, RPS8, TBCA, MARCKS, H2BC13, MIA2, TMPO, CPLX2, AARS1, MCM3, RBMX, NEDD8, PCMT1, HKDC1, PSAT1, PRDX1, NAP1L4, HNRNPA0, TKT, SNCG, DDX23, ELAVL1, ATP5F1B, IGF2BP3, MBNL2, TST, NME1, RPL21, EIF2AK2, TPR, NANS, SRSF2, STX8, YWHAE, EIF3A, COX4I1, RBM25, UBQLN1, YARS1, TSN, AP2A2, ROCK1, CGN, ANP32E, RPL4, G6PD, RAB3GAP2, ATP2A1, RPS16, APRT, SERPINH1, EEA1, COX5A, CSNK2A3, CAMK2A, ATP5F1E, HSPA4, HNRNPD, FUBP3, SFN, PGRMC1, SARNP, MIA3, EPHX1, YBX3, GAPDH, RAB5C, SEPTIN7, PBDC1, NONO, HSPB1, PABPC4, SOAT1, CCAR1, HNRNPU, TIAL1, PFAS, EIF4A1, PDCD6IP, CLTA, RPL36, NAP1L1, RPS7, SRRM2, SELENOI, AHNAK2, PSMC1, CBX5, SET, RARS1, ESYT1, CAB39, RPS23, PSMD9, PPP1R12A, TPM4, PES1, BANF1, HSPA6, PARVA, GPATCH4, TTN, FUBP1, ALYREF, ACTB, HMOX2, UBE2L3, CPT1A, SLC3A2, CTNNBL1, FSCN1, RAN, BAIAP2L1, CAPZA2, TMSB10, S100A11, H2AC6, UFC1, LAP3, GSTO1, CCT6A, RPS25, RPL23A, HMGCS2, LGALS3BP, RPRD1A, RPL30, PCNA, POLE3, DLD, XRCC6, RRS1, PPT1, DCTN1, TALDO1, COPE, HDGF, ANXA7, H3C15, PRMT1, ATAD3C, SNRPE, SNRPA1, SPATS2L, CDC5L, CNOT1, DSTN, MYO6, DDX17, ARL6IP5, AKR1C2, ROCK2, DCPH1, ACTR3, MAPRE1, MRPL12, HK1, CCDC51, MTTP, PRKAR1A, NEB, PARP1, C1QBP, PLS3, RNF20, FARSB, RAB7A, ALDH9A1, ELOB, RPS3, PSME1, MET, SMARCA2, SGTA, RNF113A, PTMS, CCDC6, PNN, SLC1A5, TXLNA, RPLP0, CYRIB, RPS2, RTCB, AHCY, PRDX5, SMC4, ARHGEF2, UXS1, DNAJB11, VDAC1, DLG3, EFHD2, NPM1, CALR, CUL3, CKAP5, MCM4, PRKRIP1, SCAF11, NUDT21, DKC1, MCM2, GANAB, USO1, DHX9, RPS6, CLIC1, ERH, RPL3, RECQL, PSMC5, PRPS1, PICALM, SART3, ADSS2, GORASP2, HADHA, CES1, LMAN2, TUBB4B, CAPG, MIF, PCBP1, NAA50, ECH1, TNPO1, TCEA1, RPS12, SHMT2, DPY30, FEN1, RDX, TMEM109, TPM3, NME2, ETF1, LGALS4, RPS13, FASN, GLS, RPL17, S100A4, ALDH3A1, MAGOH, EIF3E, IMMT, CTTN, CALM3, TMEM43, SPCS3, DDX47, PLS1, NDUFA8, SRSF1, PKHD1L1, PRPF6, PAK2, PSMD3, RPS21, RPS29, HGS, CCT7, SLC7A5, ANXA5, CD63, NUCLEOLIN, BYSL, UGP2, GCN1, ECI1, HSD17B4, FECH, U2AF2, HIP1R, ACSL3, TPM2, GLRX3, PFDN5, ABCF2, CSE1L, ABCE1, ANXA2, HADH, APMAP, RPL38, CYB5B, HSP90B1, GRIPAP1, RAB1B, RPLP2, DDB1, DNAJA1, STAG2, PPIB, GATAD2B, CTSD, EIF2A, HSP90AB1, WDR1, PTMA, CNN2, SEC13, IVD, EEF1D, TECR, RPL23, RUVBL1, ATP2A2, MAOB, FABP5, TACC2, TLE3, SPCS2, HNRNPUL2, ATP5F1D, ALDOC, PITPNB, CBR1, SORD, WNK1, IDH3A, ARPC2, RPL35, DDX5, SLC25A22, PSPC1, GLUD1, RPL11, LETM1, CS, VDAC2, PGAM4, MTCH2, SSB, CAPN2, CHCHD3, EIF2S3, CELF1, DBI, RPL32, TFAM, HSPD1, AIP, TRIM25, TM9SF4, ETFA, HNRNPA3, SEPTIN11, PSMA5, CAPZB, OCIAD2, CAP1, RPS27, ATL3, GSTA2, SRC, HNRNPK, PARK7, LMNA, RPL34, HMG20A, TOMM20, PSMA4, CHMP2A, COPB2, TPI1, DNAJC2, NASP, ARF6, MAT2A, SMS, STRAP, DNAJC8, ERLEC1, NAXE, SRSF3, NUBP1, PIN4, SERBP1, IGF2BP1, ACTR2, MRPL11, IARS2, MIMS1, PSMD2, PKM, SWAP70, SYNE2, HNRNPF, GPI, GOT2, RTN4, PGAM5, MYL6, NDUFB5, PTBP1, UCHL1, MCM6, ENO1, NAA15, LGALS1, MLEC, RSL1D1, GOLGA3, PFDN2, HNRNPR, TARS1, TSR1, CPPED1, LMNB1, ATP2B3, ERLIN2, TXN, PON2, EIF3J, SNRNP70, ACAA2, SQOR, CSTF3, MGST1, EZR, XRCC5, ATP5MG, SUB1, GDI2, GFM1, CLIP1, HAT1, LASP1, IPO7, PLIN3, ETFB, EPS8, PRDX2, RGPD1, UBE2K, KRT18, PSMA7, ARPC1B, TAX1BP3, PSMA1, RPS28, LONP1, LUC7L2, ATP5F1A, CD9, PEA15, ATP5PO, VASP, PDIA6, NHERF1, PYGB, SRSF6, AKAP17A, PRKAA1, ANXA1, SMC1A, KTN1, PABPC1, ALDOA, PSMD8, EIF5AL1, AP2S1, SQSTM1, SMARCC1, SF3A3, SDHB, UGDH, G3BP2, WBP11, RHOA, UBE2I, DNAJC7, ARHGDIA, GBE1, GALK1, QPRT, ACTN1, RAB10, TBCB, CUL4A, GBP2, DNAJB1, PDLIM1, HNRNPM, ANP32A, PC, CANX, IKBIP, HOOK3, DEK, PSMA2, UPF1, UBE2N, AGR2, XPO1, PSMD7, NOC2L, CAPZA1, RO60, UBA1, PPA1, PCDHGA8, RAD50, SMU1, PTGR1
